Source: Rummagene, which extracts columns of genes from supplementary tables. Genes are given as human symbols even where the study used another organism, and not in the table's order.

Genes (58): ARX, ASCL1, BHLHE22, DLX1, EBF1, ESRRG, ETV1, ETV3L, FEZF2, FOSB, FOXP2, GLI3, GLIS3, GSX1, HES4, HES5, HMGB2, HOPX, HOXA3, KLF9, LHX1, MAFB, MEF2C, MEIS2, MXD3, NEUROD1, NEUROD2, NEUROD4, NEUROD6, NEUROG2, NFE2L2, NPAS3, NPAS4, PAX6, PLAGL1, POU2F2, POU3F1, PRDM12, PRDM13, PRDM8, PTF1A, RFX7, SATB2, SOX3, SOX5, SOX9, SP5, TBR1, TCF7L2, TFAP2C, TFAP2D, TOX3, TSHZ2, UNCX, ZBTB18, ZEB2, ZFHX3, ZNF503
Column: 43587_2025_1027_MOESM1_ESM.pdf-9-eRegulons; 43587_2025_1027_MOESM9_ESM.xlsx-Figure_7d-Regulons

Genes (7): ETS1, FOXO1, FOXP1, IKZF1, LEF1, ZEB1, ZNF721
Column: 43587_2025_1027_MOESM3_ESM.xlsx-Table_S3-Supplementary_Table_S3_scMORE_identified_seven_TF-eRegulons_associated_with_the_lymphocyte_count_trait_in_CD8_T_cells_related_to_Figure_2; 43587_2025_1027_MOESM3_ESM.xlsx-Table_S4-Supplementary_Table_S4_scMORE_validated_seven_TF-eRegulons_associated_with_the_lymphocyte_percent_trait_in_CD8_T_cells_related_to_Figure_2; 43587_2025_1027_MOESM5_ESM.xlsx-Figure_3b-regulons; 43587_2025_1027_MOESM12_ESM.xlsx-Extended_Data_Figure_3b-regulons; 43587_2025_1027_MOESM12_ESM.xlsx-Extended_Data_Figure_3d-OpenTargets-based_enrichment_for_lymphocyte_cout; and 1 more

Genes (22): AIF1, BACH2, CAMK4, CARD11, CD69, CTSS, FOXO1, HIVEP2, HLA-DRA, IL7R, INSR, IRF1, LST1, LTB, LYST, MEF2C, MEGF9, SPI1, SRGN, UBTF, VMP1, ZNF710
Column: 43587_2025_1027_MOESM3_ESM.xlsx-Table_S6-Unnamed_1

Genes (20): AIF1, CAMK4, CD69, CSF3R, CTSS, ETS1, EVI5, FOXO1, GATA3, HIVEP2, HLA-DRA, IL7R, IRF1, LST1, LTB, MEF2C, SLC8A1, SPI1, TEX14, ZNF710
Column: 43587_2025_1027_MOESM3_ESM.xlsx-Table_S7-Unnamed_1

Genes (26): BACH1, BACH2, BCL11A, CREB5, ETS1, FOS, FOXO1, HIVEP2, IKZF1, IKZF3, IRF1, JAZF1, JUN, KLF4, LEF1, MAFB, MEF2C, POU2F2, RUNX1, SPI1, SPIB, STAT4, TSHZ2, TSHZ3, ZEB1, ZEB2
Column: 43587_2025_1027_MOESM3_ESM.xlsx-Table_S13-Unnamed_1

Genes (6): FCGR2A, HLA-DRA, IGSF9B, LRRK2, P2RY12, TMEM163
Column: 43587_2025_1027_MOESM3_ESM.xlsx-Table_S15-Unnamed_1

Genes (15): DSCAM, FCGR2A, GRM7, IGSF9B, KCND3, LRRK2, MED12L, NOL4, PTPRN2, RBMS3, RIMS1, SH3GL2, SIPA1L2, SYBU, TMEM163
Column: 43587_2025_1027_MOESM3_ESM.xlsx-Table_S16-Unnamed_9

Genes (19): BNC2, CCDC88A, ETV6, FCGR2A, GATA3, IGSF9B, LRRK2, MAF, NPAS2, P2RY12, SH3GL2, SHROOM3, SOX6, SPI1, TMEM163, UST, ZEB1, ZNF536, ZNF544
Column: 43587_2025_1027_MOESM3_ESM.xlsx-Table_S17-Supplementary_Table_S17_S-MultiXcan-results_of_genes_or_TFs_within_scMORE-inferred_significant_eRegulons_associated_with_PD_related_to_Figure_5

Genes (76): ARID3A, ATF3, BACH1, BACH2, BCL11A, CCDC88A, CEBPA, CEBPD, CREB5, EGR1, ELF1, ETS1, ETS2, ETV6, FOS, FOSB, FOSL1, FOSL2, FOXO1, FOXP1, HIVEP2, IKZF1, IKZF3, IRF1, IRF8, JAZF1, JDP2, JUN, JUND, KLF4, KLF6, KLF7, LEF1, MAFB, MEF2A, MEF2C, MEF2D, MXD1, NFATC2, NFATC3, NFIL3, NR3C2, NR4A2, PLAG1, PLAGL1, POU2F2, RARA, RBPJ, REL, RFX2, RLF, RORA, RREB1, RUNX2, RXRA, SMAD3, SPI1, STAT1, STAT2, STAT3, STAT4, TCF7, TCF7L2, TFDP2, TSHZ3, UBTF, ZBTB25, ZEB1, ZEB2, ZNF107, ZNF267, ZNF331, ZNF438, ZNF518A, ZNF618, ZNF721
Column: 43587_2025_1027_MOESM4_ESM.xlsx-Figure_2b-RegulonName; 43587_2025_1027_MOESM4_ESM.xlsx-Figure_2c-RegulonName; 43587_2025_1027_MOESM4_ESM.xlsx-Figure_2f-RegulonName; 43587_2025_1027_MOESM11_ESM.xlsx-Extended_Data_Figure_2a-RegulonName; 43587_2025_1027_MOESM11_ESM.xlsx-Extended_Data_Figure_2b-RegulonName; and 1 more

Genes (19): BACH1, ETS1, FOXO1, FOXP1, HIVEP2, IKZF1, IKZF3, JAZF1, KLF4, LEF1, NFATC2, PLAG1, REL, RUNX2, STAT4, TCF7, UBTF, ZEB1, ZNF721
Column: 43587_2025_1027_MOESM5_ESM.xlsx-Figure_3c-GLM-model

Genes (139): AR, ARID3A, ATF3, ATF5, BACH1, BACH2, BCL11A, BCL11B, BCL6, BNC2, CCDC88A, CEBPA, CEBPB, CEBPD, CREB5, DACH1, EBF1, EGR1, ELF1, ELF2, ESR2, ETS1, ETS2, ETV6, FOS, FOSB, FOSL1, FOSL2, FOXN3, FOXO1, FOXO3, GATA3, GTF3A, HDX, HES4, HHEX, HIVEP2, HLX, HMGB1, IKZF1, IKZF2, IKZF3, IRF1, IRF5, IRF7, IRF8, JAZF1, JDP2, JUN, JUNB, JUND, KLF10, KLF11, KLF4, KLF6, KLF7, LEF1, MAF, MAFB, MAFG, MEF2A, MEF2C, MEF2D, MEIS1, MXD1, MYC, NFATC2, NFATC3, NFE2, NFE2L2, NFIC, NFIL3, NR3C2, NR4A1, NR4A2, NR4A3, PAX5, PLAGL1, PLAGL2, POU2F2, RARA, RBPJ, REL, RELB, RFX2, RLF, RORA, RREB1, RUNX1, RUNX2, RUNX3, RXRA, SMAD3, SOX4, SP3, SP4, SPI1, SPIB, STAT1, STAT2, STAT3, STAT4, TCF3, TCF4, TCF7, TCF7L2, TFDP2, TFEC, THRB, TOX, TRERF1, TRPS1, TSHZ2, TSHZ3, USF1, VDR, ZBTB16, ZBTB20, ZBTB7A, ZEB1, ZEB2, ZFHX3, ZFPM1, ZNF101, ZNF107, ZNF267, ZNF331, ZNF438, ZNF467, ZNF487, ZNF507, ZNF516, ZNF518A, ZNF521, ZNF544, ZNF618, ZNF721, ZNF827, ZSCAN18
Column: 43587_2025_1027_MOESM6_ESM.xlsx-Figure_4d_IBD_CD8_T-RegulonName

Genes (139): AR, ARID3A, ATF3, ATF5, BACH1, BACH2, BCL11A, BCL11B, BCL6, BNC2, CCDC88A, CEBPA, CEBPB, CEBPD, CREB5, DACH1, EBF1, EGR1, ELF1, ELF2, ESR2, ETS1, ETS2, ETV6, FOS, FOSB, FOSL1, FOSL2, FOXN3, FOXO1, FOXO3, FOXP1, GTF3A, HDX, HES4, HHEX, HIVEP2, HLX, HMGB1, IKZF1, IKZF2, IKZF3, IRF1, IRF5, IRF7, IRF8, JAZF1, JDP2, JUN, JUNB, JUND, KLF10, KLF11, KLF4, KLF6, KLF7, LEF1, MAF, MAFB, MAFG, MEF2A, MEF2C, MEF2D, MEIS1, MXD1, MYC, NFATC2, NFATC3, NFE2, NFE2L2, NFIC, NFIL3, NR3C2, NR4A1, NR4A2, NR4A3, PAX5, PLAGL1, PLAGL2, POU2F2, RARA, RBPJ, REL, RELB, RFX2, RLF, RORA, RREB1, RUNX1, RUNX2, RUNX3, RXRA, SMAD3, SOX4, SP3, SP4, SPI1, SPIB, STAT1, STAT2, STAT3, STAT4, TCF3, TCF4, TCF7, TCF7L2, TFDP2, TFEC, THRB, TOX, TRERF1, TRPS1, TSHZ2, TSHZ3, USF1, VDR, ZBTB16, ZBTB20, ZBTB25, ZBTB7A, ZEB1, ZEB2, ZFHX3, ZFPM1, ZNF101, ZNF107, ZNF267, ZNF331, ZNF438, ZNF467, ZNF487, ZNF507, ZNF516, ZNF518A, ZNF521, ZNF544, ZNF618, ZNF827, ZSCAN18
Column: 43587_2025_1027_MOESM6_ESM.xlsx-Figure_4d_RA_CD4_T-RegulonName

Genes (141): AR, ARID3A, ATF3, ATF5, BACH1, BACH2, BCL11A, BCL11B, BCL6, BNC2, CCDC88A, CEBPA, CEBPB, CEBPD, CREB5, DACH1, EBF1, EGR1, ELF1, ELF2, ESR2, ETS1, ETS2, ETV6, FOS, FOSB, FOSL1, FOSL2, FOXN3, FOXO1, FOXO3, FOXP1, GATA3, GTF3A, HDX, HES4, HHEX, HIVEP2, HLX, HMGB1, IKZF1, IKZF2, IKZF3, IRF1, IRF5, IRF7, IRF8, JAZF1, JDP2, JUN, JUNB, JUND, KLF10, KLF11, KLF4, KLF6, KLF7, LEF1, MAF, MAFB, MAFG, MEF2A, MEF2C, MEF2D, MEIS1, MXD1, MYC, NFATC2, NFATC3, NFE2, NFE2L2, NFIC, NFIL3, NR3C2, NR4A1, NR4A2, NR4A3, PAX5, PLAGL1, PLAGL2, POU2F2, RARA, RBPJ, REL, RELB, RFX2, RLF, RORA, RREB1, RUNX1, RUNX2, RUNX3, RXRA, SMAD3, SOX4, SP3, SP4, SPI1, SPIB, STAT1, STAT2, STAT3, STAT4, TCF3, TCF4, TCF7, TCF7L2, TFDP2, TFEC, THRB, TOX, TRERF1, TRPS1, TSHZ2, TSHZ3, UBTF, USF1, VDR, ZBTB16, ZBTB20, ZBTB25, ZEB1, ZEB2, ZFHX3, ZFPM1, ZNF101, ZNF107, ZNF267, ZNF331, ZNF438, ZNF467, ZNF487, ZNF507, ZNF516, ZNF518A, ZNF521, ZNF544, ZNF618, ZNF721, ZNF827, ZSCAN18
Column: 43587_2025_1027_MOESM6_ESM.xlsx-Figure_4d_SLE_Monocytes-RegulonName

Genes (142): AR, ARID3A, ATF3, ATF5, BACH1, BACH2, BCL11A, BCL11B, BCL6, BNC2, CCDC88A, CEBPA, CEBPB, CEBPD, CREB5, DACH1, EBF1, EGR1, ELF1, ELF2, ESR2, ETS1, ETS2, ETV6, FOS, FOSB, FOSL1, FOSL2, FOXN3, FOXO1, FOXO3, FOXP1, GATA3, GTF3A, HDX, HES4, HHEX, HIVEP2, HLX, HMGB1, IKZF1, IKZF2, IKZF3, IRF1, IRF5, IRF7, IRF8, JAZF1, JDP2, JUN, JUNB, JUND, KLF10, KLF11, KLF4, KLF6, KLF7, LEF1, MAF, MAFB, MAFG, MEF2A, MEF2C, MEF2D, MEIS1, MXD1, MYC, NFATC2, NFATC3, NFE2, NFE2L2, NFIC, NFIL3, NR3C2, NR4A1, NR4A2, NR4A3, PAX5, PLAGL1, PLAGL2, POU2F2, RARA, RBPJ, REL, RELB, RFX2, RLF, RORA, RREB1, RUNX1, RUNX2, RUNX3, RXRA, SMAD3, SOX4, SP3, SP4, SPI1, SPIB, STAT1, STAT2, STAT3, STAT4, TCF3, TCF4, TCF7, TCF7L2, TFDP2, TFEC, THRB, TOX, TRERF1, TRPS1, TSHZ2, TSHZ3, UBTF, USF1, VDR, ZBTB16, ZBTB20, ZBTB25, ZBTB7A, ZEB1, ZEB2, ZFHX3, ZFPM1, ZNF101, ZNF107, ZNF267, ZNF331, ZNF438, ZNF467, ZNF487, ZNF507, ZNF516, ZNF518A, ZNF521, ZNF544, ZNF618, ZNF721, ZNF827, ZSCAN18
Column: 43587_2025_1027_MOESM6_ESM.xlsx-Figure_4d_UC_mDCs-RegulonName

Genes (12): BCL11B, ETV6, HES4, HMGB1, KLF4, NR3C2, RUNX1, RUNX2, UBTF, ZNF292, ZNF718, ZNF721
Column: 43587_2025_1027_MOESM6_ESM.xlsx-Figure_4g-Regulons

Genes (286): AR, ARID3A, ARID5A, ARNT2, ASCL1, ATF6, ATF7, BACH1, BACH2, BARX2, BATF, BATF3, BBX, BCL11A, BCL11B, BCL6, BHLHE40, BHLHE41, BMAL2, BNC2, CCDC88A, CEBPA, CEBPB, CEBPD, CEBPG, CPEB1, CREB3L1, CREB5, CREM, CUX1, CUX2, DACH1, DACH2, DBX2, DMBX1, DPF1, E2F3, EBF1, EGR1, ELF1, ELF2, ELF4, ELK3, EMX2, EPAS1, ESR1, ESRRA, ESRRB, ESRRG, ETS1, ETS2, ETV1, ETV5, ETV6, FLI1, FOS, FOSL2, FOXB1, FOXN3, FOXP2, GATA3, GATAD2A, GLI2, GLI3, GLIS2, GLIS3, GRHL3, HES1, HES4, HES5, HEY1, HEYL, HHEX, HIF1A, HIF3A, HIVEP1, HIVEP2, HIVEP3, HLF, HLX, HMGB1, HMX1, HNF4G, HOPX, ID1, ID2, ID3, ID4, IKZF1, IKZF3, IRF5, IRF8, IRF9, IRX1, IRX2, IRX3, IRX5, JAZF1, JDP2, JUN, JUNB, KLF13, KLF6, KLF7, LEF1, LHX1, LIN28B, LYL1, MAF, MAFB, MAFG, MEF2A, MEF2C, MEIS1, MEIS2, MEIS3, MEOX2, MKX, MLXIPL, MTA3, MXD4, MXI1, MYT1L, NCOA1, NEUROD1, NFAT5, NFATC2, NFATC3, NFATC4, NFIA, NFIB, NFIC, NFIL3, NFIX, NKX2-1, NKX6-2, NPAS2, NPAS3, NR2E1, NR2F1, NR2F2, NR3C2, NR4A1, OLIG1, OLIG2, ONECUT1, OTX2, PAX3, PAX6, PBX1, PBX3, PBX4, PGR, PITX2, PKNOX2, PLAG1, PLAGL1, POU2F2, POU3F2, POU3F3, POU3F4, POU6F2, PPARA, PPARD, PPARG, PRDM1, PRDM16, PRDM5, PRRX1, PRRX2, RARG, RBPJ, REL, RFX2, RFX3, RFX4, RORA, RORB, RREB1, RUNX1, RUNX2, RUNX3, RXRA, SALL2, SALL3, SATB1, SCRT1, SIM1, SIX5, SMAD3, SMAD6, SMAD9, SMARCA1, SNAI3, SOX1, SOX10, SOX11, SOX13, SOX14, SOX2, SOX21, SOX3, SOX4, SOX5, SOX6, SOX8, SOX9, SP3, SPI1, SREBF1, ST18, STAT1, STAT2, STAT3, STAT4, STAT5A, TAL1, TBX18, TCF12, TCF4, TCF7L1, TCF7L2, TEAD1, TEAD3, TFAP2B, TFCP2L1, TFEB, TFEC, TGIF2, THRB, TOX, TOX2, TOX3, TRERF1, TRPS1, TSHZ1, TSHZ2, TSHZ3, TWIST2, UNCX, VAX2, VSX1, YBX3, ZBTB16, ZBTB20, ZBTB44, ZBTB7C, ZEB1, ZEB2, ZFHX3, ZFPM2, ZFX, ZHX3, ZIC2, ZKSCAN1, ZNF114, ZNF117, ZNF146, ZNF148, ZNF189, ZNF217, ZNF263, ZNF267, ZNF281, ZNF33B, ZNF385D, ZNF423, ZNF462, ZNF467, ZNF483, ZNF490, ZNF503, ZNF516, ZNF518A, ZNF519, ZNF521, ZNF536, ZNF544, ZNF565, ZNF618, ZNF652, ZNF704, ZNF708, ZNF711, ZNF730, ZNF827
Column: 43587_2025_1027_MOESM7_ESM.xlsx-Figure_5e-TF

Genes (35): ARID3A, ASCL1, BCL11A, BNC2, CCDC88A, DBX2, DMBX1, HES4, HIVEP3, HNF4G, MEF2C, NFATC2, NFATC4, NFIB, NR2F1, NR2F2, PRDM1, PRDM16, RFX4, RUNX1, SOX11, SOX6, SPI1, STAT2, TOX2, TRERF1, TSHZ2, ZEB1, ZFPM2, ZNF217, ZNF462, ZNF521, ZNF536, ZNF618, ZNF827
Column: 43587_2025_1027_MOESM7_ESM.xlsx-Figure_5f-RegulonName

Genes (212): AR, ARID3A, ARID5A, ARNT2, ASCL1, BACH1, BACH2, BATF, BATF3, BCL11A, BCL6, BMAL2, BNC2, CCDC88A, CEBPA, CEBPD, CEBPG, CPEB1, CREB3L1, CREB5, CREM, CUX2, DACH1, DACH2, DBX2, DMBX1, EBF1, EGR1, ELF1, ELF2, ELF4, ELK3, EMX2, EPAS1, ESR1, ESRRG, ETS1, ETS2, ETV1, ETV5, ETV6, FLI1, FOS, FOSL2, FOXB1, FOXN3, FOXP2, GATAD2A, GLI2, GLI3, GLIS3, HES1, HES4, HEY1, HEYL, HHEX, HIF1A, HIF3A, HIVEP1, HIVEP2, HIVEP3, HLF, HMX1, HNF4G, HOPX, ID1, ID2, ID3, ID4, IKZF1, IRF5, IRF8, IRX1, IRX2, JAZF1, JDP2, JUN, JUNB, KLF6, LEF1, LYL1, MAF, MAFB, MEF2A, MEF2C, MEIS1, MEIS2, MEIS3, MKX, MXD4, MXI1, MYT1L, NFAT5, NFATC2, NFATC3, NFATC4, NFIA, NFIB, NFIX, NKX6-2, NPAS2, NPAS3, NR2F1, NR2F2, NR3C2, OLIG1, OLIG2, ONECUT1, OTX2, PAX3, PAX6, PBX1, PGR, PKNOX2, PLAG1, PLAGL1, POU2F2, POU3F4, POU6F2, PPARD, PPARG, PRDM1, PRDM16, PRDM5, PRRX1, RARG, RBPJ, REL, RFX2, RFX3, RFX4, RORA, RORB, RREB1, RUNX1, RUNX2, RXRA, SALL2, SALL3, SATB1, SMAD3, SMAD6, SOX1, SOX10, SOX11, SOX13, SOX21, SOX4, SOX5, SOX6, SOX8, SOX9, SP3, SPI1, ST18, STAT1, STAT2, STAT3, STAT4, STAT5A, TAL1, TCF12, TCF4, TCF7L1, TCF7L2, TEAD1, TEAD3, TFEB, TFEC, TGIF2, THRB, TOX, TOX2, TOX3, TRERF1, TRPS1, TSHZ1, TSHZ2, TSHZ3, TWIST2, VAX2, VSX1, YBX3, ZBTB7C, ZEB1, ZEB2, ZFHX3, ZFPM2, ZHX3, ZKSCAN1, ZNF117, ZNF146, ZNF148, ZNF189, ZNF217, ZNF267, ZNF33B, ZNF423, ZNF462, ZNF467, ZNF483, ZNF516, ZNF521, ZNF536, ZNF565, ZNF618, ZNF652, ZNF704, ZNF708, ZNF711, ZNF730, ZNF827
Column: 43587_2025_1027_MOESM7_ESM.xlsx-Figure_5h_PD_AS_regulons-RegulonName; 43587_2025_1027_MOESM7_ESM.xlsx-Figure_5h_PD_OPC_regulons-RegulonName; 43587_2025_1027_MOESM8_ESM.xlsx-Figure_6a-RegulonName

Genes (17): CNTN1, DSCAM, IGSF9B, KCND3, MED12L, NOL4, PDZRN4, PLPP4, PRICKLE1, PTPRN2, RBMS3, RIMS1, RORA, SH3GL2, SYBU, TMEM163, ZFPM2
Column: 43587_2025_1027_MOESM7_ESM.xlsx-Figure_5j-Regulons

Genes (22): BCL11A, CUX2, DACH1, DMBX1, EBF1, ETV1, LEF1, MYT1L, NPAS2, PKNOX2, RORA, SOX11, STAT4, THRB, TOX, TOX2, TRERF1, TSHZ1, TSHZ3, ZEB1, ZFPM2, ZNF423
Column: 43587_2025_1027_MOESM8_ESM.xlsx-Figure_6c-Regulon

Genes (44): ABTB3, AGBL4, ATP1A3, ATP2B2, CADPS, CELF4, CNTN4, CSMD1, EFNA5, FAT3, GABRB2, GABRB3, GALNT14, GATA3, GPC6, GRIK1, GRIN2B, GRM5, GUCY1A2, HS6ST3, IGSF3, KCNH7, KCNJ3, NELL1, NOL4, OPCML, OTX2, PAK3, PCDH7, PTPRG, PTPRN2, SCN2A, SHANK2, SLC12A5, SLC4A10, SLC6A17, SNAP25, SORBS2, SRRM3, SYN3, SYT7, TOX, VSTM2L, ZFPM2
Column: 43587_2025_1027_MOESM8_ESM.xlsx-Figure_6e-Unnamed_0

Genes (13): APOE, BCL11A, DSCAM, IGSF9B, NOL4, PLPP4, PRICKLE1, PTPRN2, RBMS3, RIMS1, RORA, TMEM163, ZEB1
Column: 43587_2025_1027_MOESM8_ESM.xlsx-Figure_6f-Regulons

Genes (187): ARID5B, ARX, ASCL1, ATF3, ATF5, BCL11A, BCL11B, BHLHE22, BHLHE40, BHLHE41, CEBPB, CREB5, CTCFL, DACH1, DDIT3, DLX1, DLX2, DLX5, DMRTA2, E2F1, EBF1, EBF2, EBF3, EGR1, EMX2, EN1, EOMES, ESRRG, ETV1, ETV3L, FEV, FEZF1, FEZF2, FOS, FOSB, FOXA1, FOXA2, FOXB1, FOXH1, FOXP1, FOXP2, FOXQ1, GATA2, GFI1B, GLI3, GLIS3, GSX1, HELT, HES1, HES4, HES5, HES6, HEY1, HEY2, HMGB2, HOPX, HOXA3, HOXA4, HOXA5, HOXB1, HOXB2, HOXB3, HOXB4, HOXB5, HOXB7, HOXB8, HOXC4, HOXD8, ID1, ID2, ID3, ID4, IKZF1, INSM1, IRX1, IRX2, IRX3, IRX4, IRX5, IRX6, ISL1, JUN, JUNB, JUND, KLF9, LHX1, LHX2, LHX8, LHX9, LIN28A, LMX1B, MAF, MAFA, MAFB, MECOM, MEF2C, MEIS2, MNX1, MSX1, MXD3, MYBL1, MYBL2, NEUROD1, NEUROD2, NEUROD4, NEUROD6, NEUROG1, NEUROG2, NFE2L2, NFIA, NFIB, NHLH1, NHLH2, NPAS3, NPAS4, NR2F1, NR2F2, NR3C2, NR4A2, NR6A1, OLIG1, OLIG2, ONECUT1, ONECUT2, OTX2, PAX2, PAX3, PAX6, PAX7, PBX3, PHOX2B, PLAGL1, POU2F2, POU3F1, POU3F2, POU4F1, POU6F2, PRDM12, PRDM13, PRDM6, PRDM8, PTF1A, RFX4, RFX7, RORB, RXRG, SATB2, SHOX, SHOX2, SIM1, SIX3, SIX4, SOX11, SOX14, SOX2, SOX3, SOX5, SOX6, SOX9, SP5, SP9, ST18, TAL2, TBR1, TCF12, TCF7L2, TFAP2A, TFAP2B, TFAP2C, TFAP2D, TFDP2, TGIF1, TLX1, TLX3, TOX3, TSHZ2, TWIST1, UNCX, XBP1, YBX3, ZBTB18, ZEB2, ZFHX3, ZIC1, ZIC2, ZIC4, ZNF503
Column: 43587_2025_1027_MOESM9_ESM.xlsx-Figure_7b-TF

Genes (41): ADGRV1, ANP32E, ARID5B, ARPP21, BCL11A, BOC, BTG1, CHCHD10, CXCL14, CYRIA, DST, EOMES, EPHA5, ERBB4, FAM107A, FGFR1, FIGN, FOS, FOXP1, GLIS3, GRIA1, NFIA, PBX3, PCDH9, PDE1A, PDZRN4, PLXNA4, PRTG, RCN1, RUNX1T1, SCN2A, SEMA5A, SLC32A1, SLC7A11, SOBP, SOX6, SPARC, SPRY1, TFDP2, THSD7A, ZFHX3
Column: 43587_2025_1027_MOESM9_ESM.xlsx-Figure_7g-Target

Genes (36): ADARB2, AKAP12, CALD1, CEMIP, CNDP1, CNTN5, CNTNAP2, CTNNA2, DOCK4, DPP10, ELOVL5, ERBB4, ERBIN, GPC5, GPM6A, GREB1L, HSP90AA1, KAZN, KCNIP4, LHFPL3, LRRC4C, LRRC7, LRRTM4, NPAS3, PCDH15, PITPNC1, PLXDC2, PTPRD, ROBO2, SGCZ, SLC5A11, SPAG9, STXBP5L, SYT1, TCF12, ZNF331
Column: 43587_2025_1027_MOESM10_ESM.xlsx-Extended_Data_Fig1a-Gene

Genes (36): ACTN2, ANKRD18A, CBLN2, CD83, CFAP47, CNDP1, CNTNAP3B, DOCK8, FAT1, FGF13, GPR149, GRIK1, GRIK3, ITIH5, MYO5B, NPNT, OLR1, OPALIN, PDGFRA, PDK4, PLP1, PPP1R3C, RXFP1, SLC1A2, SLC5A11, SPHKAP, SST, SULF1, SV2C, SYNPR, TBX18, TESPA1, TFRC, TPD52L1, VCAN, WDR49
Column: 43587_2025_1027_MOESM10_ESM.xlsx-Extended_Data_Fig1b-Gene

Genes (42): ADARB2, ADGRV1, APOE, ARHGAP29, CALD1, CBLN2, CD83, CLU, CNDP1, CNTN5, CTNNA3, DGKB, DOCK8, DPP10, FGF13, GPR149, GRIK1, INPP5D, KIAA1217, LAMA2, LDB3, LHFPL3, LPAR1, MOBP, MYO5B, PCDH15, PITPNC1, PLP1, POU6F2, PTCHD4, PTPRD, PTPRM, RFX4, RGS12, RNF220, ROBO2, RORB, SLC1A2, SLC5A11, SPHKAP, TNR, ZNF385D
Column: 43587_2025_1027_MOESM10_ESM.xlsx-Extended_Data_Fig1c-Gene

Genes (33): ADAM28, ADAMTS18, ANGPTL4, CALB2, CD86, CFAP47, CNDP1, COL1A2, CPLX3, DOCK8, GRIK3, MBOAT1, MOBP, NOG, NR2F2, NR4A3, OPALIN, OTOF, PDGFRA, PLP1, POSTN, PPP1R3C, RANBP3L, RXFP1, SLC5A11, SLCO1C1, SST, SULF1, SV2C, TAC1, TBL1Y, TBX18, TESPA1
Column: 43587_2025_1027_MOESM10_ESM.xlsx-Extended_Data_Fig1d-Gene

Genes (41): ADARB2, ADGRV1, APOE, ATP2B1, CALN1, CLU, COL18A1, CTNNA2, CTNNA3, DPP10, GPC5, HERC1, INPP5D, KALRN, KIAA1217, KIF26B, LAMA2, LPAR6, LRMDA, MBP, MMD2, OPALIN, PCDH15, PHACTR1, PITPNC1, PLP1, PPM1E, PTPRM, PTPRZ1, QDPR, RGS12, RGS7, ROBO2, SNAP25, ST18, SYT1, TMEM132D, TMEM165, TNR, UACA, XKR4
Column: 43587_2025_1027_MOESM10_ESM.xlsx-Extended_Data_Fig1e-Gene

Genes (30): CALB2, CBLN2, CD83, CFH, CNP, COL15A1, COL9A1, DBNDD2, DOCK8, HTR7, MBOAT1, MYO5B, NPNT, NSDHL, OLR1, OTOF, PDK4, RNASE1, SLC27A6, SLC39A12, SLC5A11, SPHKAP, SST, SULF1, SV2C, SYNDIG1L, TBX18, VIP, WDR49, ZNF98
Column: 43587_2025_1027_MOESM10_ESM.xlsx-Extended_Data_Fig1f-Gene

Genes (44): ADARB2, APOE, ATP2B1, CALN1, CHN1, CLU, COL18A1, CTNNA3, DPP10, FAT1, FGF13, GPC5, GRIP1, HECW1, INPP5D, KIAA1217, KIF26B, LAMA2, LPAR1, LPAR6, LRMDA, MMD2, OPALIN, PCDH15, PHACTR1, PITPNC1, PTPRM, PTPRZ1, QDPR, RGS12, RNF220, ROBO2, RORB, SLC5A11, SLCO1C1, SNAP25, ST18, SYNPR, TMEM132D, TMEM165, TNR, UACA, XKR4, ZNF385D
Column: 43587_2025_1027_MOESM10_ESM.xlsx-Extended_Data_Fig1g-Gene

Genes (63): ANK3, APBA2, ATF3, ATP8B4, BACH2, BCL11B, BCL2, BICDL1, CAMK4, CCND3, CD247, CD69, CD86, CD96, CDK6, CPEB3, CREB5, CSF3R, CTSS, DOCK9, DUSP6, ETS1, EXT1, FCER1G, FGD6, FHIT, FOXO1, FOXP1, IFI30, IKZF1, IKZF2, IL7R, INPP4B, JAZF1, KCNQ5, KLF12, LYST, MAML3, MICAL2, NLRP12, NR3C2, PDE4D, PELI2, PTPRK, RBM47, RIN2, RRP12, RUNX2, SCLT1, SRGAP2, SYNE2, THEMIS, TMTC2, TNFRSF1B, TSHZ2, TSHZ3, UTRN, VMP1, ZEB2, ZFHX3, ZNF710, ZNF721, ZNF827
Column: 43587_2025_1027_MOESM12_ESM.xlsx-Extended_Data_Figure_3c-Genes

Genes (17): BACH2, CAMK4, CCND3, CD69, CREB5, CSF3R, CTSS, FOXO1, HLA-DRA, HLA-DRB5, IKZF1, IL7R, JAZF1, KLF12, LTB, RRP12, ZNF710
Column: 43587_2025_1027_MOESM12_ESM.xlsx-Extended_Data_Figure_3e-Genes

Genes (26): CDH13, DCC, EBF1, EDNRB, ETV1, FOXP2, GABBR2, GRID2, GRM5, ID4, MAML2, MEF2C, MGST1, NRXN1, NTRK2, PLXNA4, RALYL, RUNX1T1, SCN2A, SOX5, SOX6, TENM2, THSD7A, TSHZ2, WLS, ZFHX3
Column: 43587_2025_1027_MOESM17_ESM.xlsx-Extended_Data_Figure_10b-Genes

Genes (61): AFF3, AHR, ANK3, ARHGAP24, ARHGAP26, ARID5B, BACH2, BANK1, BLK, CCR7, CD79B, CD83, CHST15, CIITA, CTSS, CTSW, DENND1A, DOCK5, ETS1, FCHSD2, FHIT, FLT3, FOS, FOXO1, GK, HDAC9, ICOS, IKZF1, IKZF2, IKZF3, IL7R, IRF1, JAK2, JAZF1, KSR1, LEF1, LRRK2, LYST, MEF2C, NCALD, NR4A2, PLCL1, POU2AF1, RAB31, RASGRP3, RIPK2, RORA, RUNX1, SBF2, SETBP1, SKAP2, SLC8A1, SPIB, STAT4, STRBP, SWAP70, THEMIS, TOX, TSHZ2, ZEB2, ZSWIM6
Column: 43587_2025_1027_MOESM17_ESM.xlsx-Extended_Data_Figure_10c-Genes

Genes (24): ANK3, ANP32E, BCL11A, BDNF, BUB1B, CAMKV, CCDC39, CKB, CLIC1, CXXC4, DLX1, DLX2, EPHA5, ERBB4, FOXP2, KCNG1, MDK, MEF2C, NEGR1, NPAS3, PTN, TSHZ2, YIF1A, ZEB2
Column: 43587_2025_1027_MOESM17_ESM.xlsx-Extended_Data_Figure_10e-Genes

Paper: PMC12823404
